Paper: PMC9974070
Gene lists read by software from the paper's tables and supplementary files (Rummagene). Names were converted to human gene symbols, whatever the organism studied; row order is not kept.

Column: hc9-7-e0056-s006.docx-1-Gene
Genes (7): ABCB11, ABCC2, ABCG8, IL6, NR0B2, SOCS3, STAT3
